Paper: PMC10691654
Gene lists read by software from the paper's tables and supplementary files (Rummagene). Names were converted to human gene symbols, whatever the organism studied; row order is not kept.

Column: pgad397_supplementary_data.docx-5-Group
Caption: were recruited through the Sub-Clinical Outcomes of Polluted Air in China (SCOPA-China) cohort (Tables **S1 and S2**)  Click here for additional data file
Genes (7): WHR1, CLIC1, PRB3, BAG6, C6orf47, GPANK1, MSH5
